Paper: PMC4441373
Source: Rummagene, which extracts columns of genes from supplementary tables. Genes are given as human symbols even where the study used another organism, and not in the table's order.

Column: pone.0127568.s008.xlsx-Sheet1-Unnamed_2
Caption: CD99 (Fig 1 and S1 Fig). Thirty-eight single spots were successfully identified using PMF (**S5 Table**)  MALDI-TOF MS identification of 38 characteristic proteins with differential expression in L428-CD99 vs L428-CTR cells.(XLSX)  Click here for additional data file
Genes (30): ALDH2 APRT ARHGDIB BAG2 CCP110 DDX56 DNAJC18 DUT EEF1D GMIP GSTO1 GSTP1 HCLS1 HEBP2 HMGCR HSPA8 HSPB1 MSH2 MXRA5 PDCD6IP PGAM1 PHB1 PSME1 PSME2 PTGES3 TPM2 TPM4 TXNL1 UCHL3 YWHAG
